Source: Rummagene, which extracts columns of genes from supplementary tables. Genes are given as human symbols even where the study used another organism, and not in the table's order.

Genes (5): DCX PC QPCT RGN RHBDF2
Column: JONM2025-4986260.nxml-Table_4-Variables

Paper: PMC12343173
